Paper: PMC10798283
Source: Rummagene, which extracts columns of genes from supplementary tables. Genes are given as human symbols even where the study used another organism, and not in the table's order.

Column: IENZ_A_2296355_SM6905.pdf-8-Conf
Genes (6): C5, C7, C4A, C6, C2, C3
